Source: Rummagene, which extracts columns of genes from supplementary tables. Genes are given as human symbols even where the study used another organism, and not in the table's order.

Genes (10): GRIA3, GRIK2, GRM4, SHANK1, SHANK2, SLC17A8, TRPM8, TRPV1, TRPV3, TRPV4
Column: Table1.DOCX-0-Gene; fgene-14-1158028.pdf-1-Gene; fgene-14-1158028.pdf-14-Gene
Caption: Click here for additional data file

Paper: PMC10250607
